Gene lists read by software from the paper's tables and supplementary files (Rummagene). Names were converted to human gene symbols, whatever the organism studied; row order is not kept.

Genes (128): ADCYAP1R1, ADGRE2, ADRA2A, AGO3, AKTIP, ANGEL2, ARHGAP12, ARL2BP, ATP6V0D1, B4GALT6, BATF3, BCL7A, C18orf54, C6orf62, C8orf33, CDC25B, CDH12, CDY2A, CERK, CHIC1, CIART, COL6A6, COX17, CRMP1, DEPDC1B, DESI2, DKK1, E2F7, EHD3, EIF4B, ENG, ENPP2, FZD3, GCH1, GLCE, GNA11, GPCPD1, H2AC1, H2AC15, H3-5, HCCS, HCN2, HINT3, HYKK, INIP, INSIG1, ITFG1, JPT1, KDM7A, KHDRBS3, KIR2DS2, KRTAP19-8, KRTAP21-2, LAYN, LRRC17, LRRC8B, LUM, LYRM7, LYSMD2, LZIC, MCRIP1, ME1, MIGA1, MPHOSPH9, MPI, MPV17L, MRPL10, MSH5, MT1F, MT1G, MTFP1, MTMR4, NAP1L3, NAV2, NR4A3, OR1F1, OR4N2, PGAM1, PIGS, PIK3C2A, PLPPR2, PLPPR4, PRDM4, PRDX3, PTPN20, PTPN21, RASA4B, RBBP9, RHEBL1, RNF38, RPL12, RRAS, S1PR1, SCGN, SCN3B, SCN9A, SECISBP2, SESN3, SHLD2, SINHCAF, SLAIN1, SLC2A12, SLC66A3, SLC7A6, SLCO4C1, SMIM15, SNX11, SNX30, SPIN4, STAT3, STYX, TBC1D20, TBC1D25, TIAM1, TMED8, TMEM170A, TSPAN18, UBD, UGCG, USP16, USP38, WIPI1, ZCRB1, ZNF358, ZNF367, ZNF512, ZNF583, ZNF610
Column: pone.0088112.s003.docx-0-Gene_Symbol
Caption: cells 48 hours after transfection with control siRNA or linc00467 siRNA-1. As shown in **Table S1**  Modulation of target gene expression by linc00467 siRNA-1 by more than 1.8 fold, as identified by Affymetrix microarray, in BE(2)-C cells 48 hours after transfection with control siRNA or linc00467 siRNA-1. The cut-off was set at 1.80 fold, as linc00467 siRNA-1 reduced the expression of linc00467 by 1.841 fold.(DOCX)  Click here for additional data file

Paper: PMC3929584
